Paper: PMC10314163
Source: Rummagene, which extracts columns of genes from supplementary tables. Genes are given as human symbols even where the study used another organism, and not in the table's order.

Column: mmc1.docx-1-Closest_gene
Caption: Supplementary Figs. S1–S4 and Tables S1–S38
Genes (23): FERMT2 PTK2B BIN1 CLU ABCA7 HLA-DRB1 EPHA1 SORL1 NYAP1 TREM2 SLC24A4 APOE SPI1 MEF2C INPP5D MS4A2 PICALM ACE CASS4 CD2AP ECHDC3 CR1 NME8
